Paper: PMC12162021
Source: Rummagene, which extracts columns of genes from supplementary tables. Genes are given as human symbols even where the study used another organism, and not in the table's order.

Column: mmc1.pdf-15-Nearest_Gene
Genes (13): C9orf43, LATS2, G3BP2, CDKL2, UCHL5, RERG, RGS3, SH3RF3, TAF3, WDR76, FEM1B, PIAS1, CSMD1
